Paper: PMC5157087
Gene lists read by software from the paper's tables and supplementary files (Rummagene). Names were converted to human gene symbols, whatever the organism studied; row order is not kept.

Column: 12915_2016_321_MOESM14_ESM.xlsx-S14-Unnamed_2
Genes (6): ABCB6, TTR, SLC35A2, AOPEP, PEBP1, PPIG

Column: 12915_2016_321_MOESM16_ESM.xlsx-S16-Unnamed_4
Genes (12): AGA, PAH, GLS, ALDH18A1, ASNS, GOT1, NFS1, GPT, CTH, OAT, PYCR1, CAD
